Paper: PMC9614744 (part 3 of 3)
Gene lists read by software from the paper's tables and supplementary files (Rummagene). Names were converted to human gene symbols, whatever the organism studied; row order is not kept.

Column: 41598_2022_23143_MOESM3_ESM.xlsx-S9_COVID-NCBI-COVID-NCBI
Caption: Supplementary Tables
Genes (186): PARP14, IL7, FURIN, TNNT2, ERG, CLEC4M, ERVW-1, BTK, IL33, FCGR1A, CCR1, STING1, TNNI1, CD14, SPP1, MBL2, S100A12, MTHFR, ITGAV, IL10, APOE, FNDC5, MB, CHRFAM7A, JAK1, BECN1, IL2, CD163, IL10RB, LPA, MAF, EDN1, THBS3, MTOR, AKT1, DPP4, STAT1, TNFRSF1B, P2RY14, TLR7, P2RX7, TTR, CCL7, CD8A, C5, TGFB1, IFNA1, CST3, ELAVL2, EGFR, MUC1, VDR, MMP3, NCAM1, ADAM17, HIF1A, MMP1, NRP1, SLCO4C1, IFNA2, IFNB1, HLA-A, SELP, SLC6A19, TNF, SERPINC1, CALCA, IFNL1, KLRC2, PTGDR2, TRPA1, FPR1, C5AR1, PRF1, AVP, IL6, CXCL8, LCN2, KNG1, SMN1, SREBF2, F3, CCR5, IFNAR2, MAS1, SIGMAR1, PLAUR, IL1B, PTX3, CCL17, ADIPOQ, CCL4, ADM, LEP, S100A8, LDHA, PAFAH1B1, IFNG, CCR9, FABP2, SELL, SLC6A20, CCL2, AGT, FAS, ESM1, G6PD, TNFSF14, NOS3, CRP, NRP2, HSPA5, AGER, SDCBP, SOCS3, LAG3, IL4, MAFB, IL2RA, SIGLEC1, ABO, STAT3, CXCL10, ENPEP, SAA1, HLA-B, TAS2R38, HMOX1, IL17A, HAVCR2, MUC5AC, CD4, F2, CCL3, S100A9, IL18, CAT, GZMA, APOL1, ITK, OAS1, SOD3, AR, GSTT1, TLR3, TNFRSF13C, FCGR3A, SERPINA1, TMPRSS2, TNNI3, AGTR2, SERPING1, ACE2, NLRP3, CSF2, ATF4, IFIH1, LGALS3, TAS2R1, ACE, VWF, BMAL1, PLA2G7, NFE2L2, ALB, REN, VKORC1, PNPLA3, ADAMTS13, NPPB, FTL, CCL20, SOCS1, CTSL, HLA-C, MIF, IFITM3, IFNL2, UBE2L6, FLT1, CCR6, TLR4, HMGB1, BSG, TRPV1, LGALS9

Column: 41598_2022_23143_MOESM3_ESM.xlsx-S10_COVID-TTD-COVID-TTD
Caption: Supplementary Tables
Genes (59): VCP, ERBB2, TXN, ALDH3A2, ACKR1, C5AR1, NR3C1, TNF, CXCL8, IL6, SERPINA5, JAK2, CD14, PIK3CD, GAK, PIK3CG, DHODH, TMPRSS2, AGTR1, AAK1, ACE, CCR5, TFF2, IFNB1, NUCB1, IMPDH1, IFNG, EGFR, TLR7, SIGMAR1, PLAUR, FSHR, ACE2, ALB, TLR6, IMPDH2, HPSE, BRD2, VEGFA, ESR1, PTK2B, TLR3, BSG, GHR, IL6R, IL1R1, TPCN2, CTSC, BTK, PDE5A, MRC1, NR3C2, XPO1, TLR2, C5, TK1, TMEM97, TLR9, CALCRL

Column: 41598_2022_23143_MOESM3_ESM.xlsx-S11_VITD-share_target-VITD-share_target
Caption: Supplementary Tables
Genes (238): CREBBP, SPC25, RXRB, KCNA5, MAPK10, H3C15, ADRA2C, EGFR, XPOT, ARHGEF12, C3, AZGP1, CYP2R1, NPY5R, EPHB4, RBP4, CTSD, NR1D2, OPRM1, CES2, REPS1, BTK, EZH2, TAF13, AHCY, P2RY1, FABP1, INSRR, CDK6, TCEA3, TJP1, VEGFB, INCENP, FNTA, PLK4, CAMKMT, GRM2, CA2, SRP19, CYP51A1, TIMM9, RET, RXRG, S100A11, NPC2, PRPS1, NFE2L2, PRDX6, EIF4E, RAB7A, SERPING1, ADSL, MDM2, MUC1, CA1, INSR, FAS, MTNR1A, GLRB, CAMK4, ARL2, CYP27A1, IL10RA, S100A6, CYP2A6, ESR2, IL6ST, TNNC2, TACR1, MAN2A1, MT-CYB, PIP4K2C, DNM1, CHRM3, SHBG, HMGCR, USP19, CYP2J2, ACTR3, CSF1R, GYG1, ALK, SIN3B, GPR55, ALOX15, GLRA1, NPL, FCGR3B, BRD2, MAPT, C1QBP, GCM1, CDC25A, S100A13, CCND1, KCNIP3, ARHGAP11A, PTGS1, CHRM1, RUVBL1, GC, LDHC, CMAS, GOT1, MB, DDC, CCR5, MRI1, BRD3, CES1, CYP2C8, CHRM4, CDK4, EIF4A1, CYP1A1, SOD2, ATP12A, MAPK8, LSS, PSEN2, TTK, F2, TBXA2R, ACTA1, CYP17A1, PHGDH, SEC23A, MTNR1B, BACE2, ERBB2, RARG, GMNN, STS, AURKA, PPARA, USP14, HTR2A, CYP11A1, F2R, DRAP1, PPP1R8, UAP1, CAPN2, S100B, HTR6, MOG, PRKCD, MELK, CD8A, NR1I3, EHMT2, CYP19A1, RRP8, AVPR2, UQCRQ, CYB5A, KIT, CNR1, AHCYL2, DRD3, CYP3A4, CCR1, TRPV1, MAP2K1, TOP2A, MCHR1, RNF24, RORC, PPA1, MAP3K14, PTAFR, AVPR1A, ACBD7, IQUB, OPRD1, SLC6A2, REPS2, CXCR3, PYGL, CSDE1, CYB5R3, GAD1, AKR1C3, H3-3B, THRB, EIF4EBP3, GPR18, NR1H3, CCNE2, ACR, CLPP, CNR2, BDKRB2, RORA, HSD17B4, GSK3B, SMO, RANBP2, GALM, MDM4, ANXA1, F11, SREBF2, BCL2A1, NPC1L1, CDK2, MUSK, SDHA, NUDT5, OXSM, MGLL, TAF9, HBA2, SUOX, BRD4, PTPN1, UNG, CUL1, CYCS, CMPK1, RFK, GLYCTK, UQCRFS1, TPK1, VDR, POLB, DAB1, CENPA, RGS6, OPRK1, PFKFB3, CHRM5, APBA3, TRPV6, ESR1, CITED2, S100A12, AR

Column: 41598_2022_23143_MOESM3_ESM.xlsx-S14_common_targets-common_targets
Caption: Supplementary Tables
Genes (42): MDM2, HMGCR, HSD17B4, BTK, CD8A, PPARA, MAN2A1, IL6ST, EZH2, MAPK8, CUL1, BRD4, MAPT, PTGS1, VDR, CYB5A, BRD2, CDK4, NFE2L2, ATP12A, MB, CCR5, GC, PSEN2, KIT, F2, AR, MGLL, TRPV1, CXCR3, RBP4, S100A12, SRP19, FAS, C3, EGFR, MUC1, NPC2, ESR1, CCR1, ERBB2, GSK3B

Column: 41598_2022_23143_MOESM3_ESM.xlsx-S15_core_targets-core_targets
Caption: Supplementary Tables
Genes (8): EGFR, ERBB2, MDM2, AR, MAPK8, MAPT, ESR1, EZH2
